Paper: PMC8261504 (part 75 of 183)
Source: Rummagene, which extracts columns of genes from supplementary tables. Genes are given as human symbols even where the study used another organism, and not in the table's order.

Column: ADVS-8-2101458-s013.xlsx-S_Table_8_3_GSE21032-Unnamed_284
Caption: Supporting Table 8.3  Click here for additional data file
Genes (242): AARS1, ABCA12, ABCC10, ABI2, ACADM, AFG3L2, ALOX12, AMD1, ANAPC5, ANGPT1, ANXA4, ARHGAP44, ARL5B, ARRB1, ATG5, ATP5PF, ATP6V0A1, AXL, B4GALT5, BET1, BET1L, BLVRB, BMP6, BRD7, BZW2, C10orf120, C5AR1, CALM3, CAMK2N2, CARHSP1, CBX4, CCL8, CD180, CD4, CDC42EP1, CDC50A, CDK3, CELSR2, CFAP53, CLXN, CNKSR3, CNNM4, CNOT9, CNTN1, COL8A2, COX11, COX5A, CREB1, CSRNP1, CTH, DDX46, DHODH, DIAPH1, DIP2C, DOK7, EEF1A1, EEF1D, EID1, EIF2S2, EIF3B, EIF3M, ELP5, EMP2, ENPP1, EPCAM, EPPK1, EYA2, FAM43B, FANCG, FASN, FCHO2, FEN1, FFAR4, FGFR2, FH, GALNT7, GANAB, GATA3, GATC, GDF3, GDF6, GFRA2, GLIS2, GLP2R, GNB4, GSDME, GTF2H2C, GTF2H3, GTF3A, GZMM, H2AC13, HMGB3, HOXB5, HYI, ICOSLG, IFIT2, IFIT3, IGFBP3, INHBA, INPP1, IRAK1, JADE1, JAK2, JUP, KCNC1, KCNN4, KNSTRN, LDAF1, LGALS1, LHFPL6, LILRB3, LMNA, LOC389831, LPCAT2, M1AP, MAGT1, MAP3K5, MAPK4, MAPK8, MCCC2, MEAK7, MECOM, MED25, MED6, MSH4, MTIF2, MUTYH, MX2, MZT2B, NAP1L1, NDFIP1, NEGR1, NEU1, NFIB, NIPSNAP1, NOC2L, NRAS, ODR4, OR1D2, OR2T5, OSGEPL1, P2RX5, P4HTM, PAOX, PCGF2, PEX11A, PHF20, PICK1, PLA2G7, PLAGL2, PLAU, PNLIP, PNPT1, POLR2E, POM121, PPID, PPP1R10, PPP2R5E, PRDM14, PRIM2, PRIMPOL, PRKCD, PRKDC, PSMD9, PTPRB, PYGB, QDPR, RALY, RBBP4, RBX1, RCAN2, RGS2, RHCG, RHOBTB2, RIF1, RNMT, RPL27, RPS23, RPS27L, RRBP1, S100A6, SCAMP5, SCARB2, SDHC, SDS, SERPINA6, SESN1, SH3GL2, SIAE, SLC12A5, SLC25A4, SLC26A3, SLC2A1, SLC2A2, SLC7A5, SLX9, SMC1A, SNX5, SORL1, SPN, SREK1, STEAP4, STRADA, SYNE3, TAF5, TASOR2, TBC1D8, TCF7, TCIRG1, THRA, TIMELESS, TJP2, TLE2, TNFRSF12A, TOR1AIP1, TPT1, TRAF5, TRIM59, TRPC1, TTC9, TUBGCP2, TUG1, UBE2N, UBE2T, VAV2, VBP1, VLDLR, VPREB1, VPS36, VPS4B, VRTN, WNT5A, WWP1, XPO6, ZBTB12, ZC3H12C, ZFC3H1, ZNF22, ZNF419, ZNF429, ZNF483, ZNF626

Column: ADVS-8-2101458-s013.xlsx-S_Table_8_3_GSE21032-Unnamed_285
Caption: Supporting Table 8.3  Click here for additional data file
Genes (239): ABCA3, ABCB9, ADAMTS3, AKAP13, ALOX5AP, ANKH, ANXA3, AOPEP, AP1B1, AP5Z1, APOC4, ARFRP1, ARHGEF2, ARL6IP1, ARSD, ATP2A1, ATP6V1E1, BET1L, BIK, BLK, BLNK, BNIP3L, BTN2A2, BUB3, CALM2, CAP1, CBFB, CCDC191, CCT5, CD1E, CD200, CDC50A, CDC6, CDC7, CDH10, CENPH, CFAP96, CLASP2, CLDN2, CLDN5, CLIC1, COL4A1, COL6A3, CRHR1, CRTAC1, CSF2RB, CTBP2, CXADR, CXCL10, CXCR4, CYP27B1, DAPK2, DAPL1, DCAF15, DCP2, DEPDC1, DHPS, DNAJB5, DNAJC21, DOCK11, DPYSL4, DSC3, DTL, DTYMK, DUSP4, EBP, ELF3, ELOA, ELOVL7, EMG1, EPHX2, ERCC8, ERLIN2, FBLN5, FBXL16, FBXW7, FCGR2C, FEV, FHIT, FHL2, G3BP2, GATA4, GCA, GLS, GMPPB, GRB10, HAS2, HBS1L, HEATR6, HMGCLL1, HNRNPA1, HP, HTATSF1, IDUA, IL1RAPL2, INVS, IPO13, IRAG2, ISG15, ISYNA1, ITGB1BP1, ITPR2, KCNN4, KIF23, KIN, KPNA3, LAMC2, LPAR3, LRPPRC, MAF, MAPKAPK2, MCM7, MECOM, MEIS2, MMP19, MORN2, MPHOSPH9, MPZL3, MR1, MRC1, MRE11, MTMR4, MYL9, MYO18A, NAA30, NBN, NCBP2, NCEH1, NFKBIZ, NUF2, OPN1MW2, OR14I1, OR1F1, ORC5, PAX3, PCDH8, PCLAF, PHB1, PHF19, PIP4P1, PLAUR, PLCG2, PLEC, PMP22, PNISR, PNLIP, PNLIPRP2, PNO1, PNOC, POLR2E, PPCDC, PPP1R12C, PPP2R5C, PRPF18, PSMD8, PTEN, PTGR1, PTP4A2, RALGPS2, RAPGEF4, RASL10A, RBBP8, RBMS1, RELN, RIDA, RNF130, RNF144B, RPL30, RPN2, RRM2, RUNDC3B, RXFP1, S100A7, SAC3D1, SAMHD1, SCIN, SCN1B, SDC1, SELENOW, SEMA4B, SERPINB4, SERPINE2, SIAH1, SKA3, SLC13A3, SLC1A4, SLC23A2, SLC33A1, SLC39A7, SLC4A9, SMAGP, SMIM7, SMPD2, SNRPD3, SNRPF, SNRPG, SP1, SPAG5, SPEN, SRP72, SRPX, STMN1, STX7, STX8, SULF1, SULT1A1, SURF1, TAB2, TCFL5, TFAP2C, TGFBR2, TIGAR, TMEM33, TMT1B, TNNI2, TOMM40L, TRIM29, TRIM5, TRIM68, TRIOBP, TRIP13, TSPAN13, TTC17, TUBA3C, TUBB, TUG1, USF3, USP12, VPS37B, VPS54, VPS9D1, WSB1, WSB2, WWP2, YAP1, ZMYND8, ZNF552, ZNF79, ZNF804A

Column: ADVS-8-2101458-s013.xlsx-S_Table_8_3_GSE21032-Unnamed_286
Caption: Supporting Table 8.3  Click here for additional data file
Genes (237): ABHD2, ACAP1, AKAP5, AKR1B10, ALAS1, AMMECR1, AMPH, ANGPT2, ANKRD40, ARHGEF4, ARMCX6, ASCL2, ATAD2, ATG12, BAG6, BAIAP2, BCAT1, BHLHA9, C11orf52, C3orf62, CAPNS2, CASP8AP2, CCN2, CCNG1, CD34, CD44, CDC45, CDH13, CELSR3, CENPE, CENPN, CFD, CH25H, CHD7, CISD1, CKB, CLEC2B, CLK3, CMC2, CMTM7, CNBP, CNOT8, COL17A1, COX7A1, CPA4, CTC1, CTSB, CTSH, CYBA, CYSTM1, DCTPP1, DCUN1D3, DEGS1, DERA, DMAC2L, DNM3, DUSP1, EIF4B, EIF5B, EMC8, EML3, EPHA3, ERLIN2, ERO1A, EXOSC7, FAM133B, FAM168B, FBXO5, FFAR2, FGF19, FLRT2, FOXM1, FURIN, GAS6, GATA2, GATB, GBP1, GDI2, GEMIN2, GLRX2, GLUD2, GMCL1, GPER1, GPR37, GTF3A, GUCY1A1, H2AC8, HERPUD1, HGSNAT, HMGA1, HMGA2, HMGCL, HNRNPR, HOXC13, HSP90AA1, HSPA8, HUNK, IKBKE, IL6, IL6R, IMPDH2, INHBB, INSYN1, INTS9, ITGA3, KIF20A, KRCC1, LARGE2, LARP1, LARP6, LHX4, LIG4, LOXL1, LPAR6, LRP4, LRRC37A2, LY6H, MARCKSL1, MATR3, MCAM, MGAM, MLN, MMP1, MROH1, MRPL12, MRPL57, MRS2, MST1, MTHFS, MUTYH, NDE1, NDFIP2, NDUFA9, NHERF1, NPS, OGFOD3, OPN3, OR2C1, OR2T2, OR2T27, PAK1, PARD6B, PAX5, PFKP, PFN2, PGCKA1, PIM2, PKM, PLCG1, PLD2, PLEC, PLIN5, PLXNC1, POLRMT, POMC, POP7, POU2F2, PPIF, PRRX1, PSG6, PSMB1, PTBP3, PTGER1, PTPN7, PUS3, RAB11FIP4, RABEP1, RBM43, RBMS1, RESF1, RFC1, RIMS2, RIN3, RNF13, RPL27, RPL27A, RPL37, RPS10, S100A7A, SCARA3, SEC22B, SEC62, SECISBP2, SFXN1, SIAH2, SIPA1L2, SIPA1L3, SIRT1, SLC24A3, SLC25A46, SLC30A5, SLC32A1, SLC33A2, SLC36A1, SLC5A11, SMARCD2, SNX17, SNX29, SPARCL1, SQOR, STEAP1, STEAP3, STK10, TBK1, TEX30, TFRC, TGFB1, TIAM1, TIMM23, TMCC2, TMEM178A, TMEM267, TNFRSF12A, TNFSF9, TP53I11, TPBG, TPD52, TPP1, TRAF2, TRIM36, TSPAN13, TUBA4A, UQCR10, UTP20, VEGFA, VEGFC, XKR4, ZBED4, ZCWPW1, ZNF212, ZNF467, ZNF658, ZNF669, ZNF704, ZNF827, ZSCAN16, ZSCAN2

Column: ADVS-8-2101458-s013.xlsx-S_Table_8_3_GSE21032-Unnamed_287
Caption: Supporting Table 8.3  Click here for additional data file
Genes (238): AAMDC, ABHD4, ACSS2, ADCY10, AKR1C2, AKR1C3, ALDOC, ALMS1, APAF1, APCDD1, ARHGEF12, ASCC1, B4GALNT2, BAMBI, BCCIP, BHLHE41, BORA, BTN1A1, C19orf12, CA2, CACNG4, CARD11, CCDC86, CCNB2, CCND2, CD19, CD207, CD55, CD99, CDC123, CDK1, CEBPZ, CEP192, CILP, CITED2, CKAP2, CLIP3, CLPTM1L, COL7A1, CPNE8, CRYM, CTSF, CYTH4, DCAF5, DDAH2, DECR1, DIP2C, DNAAF2, DNAJB5, DNAJB9, DPT, DTL, DUSP6, DYNC1H1, EIF2AK2, EMP1, ENOSF1, ERGIC1, ERH, ESRP2, ETV4, EVL, EZH2, F2RL1, FAM13A, FAM3C, FCER1G, FIS1, FNDC4, GABBR2, GALNT1, GBE1, GDF3, GEMIN6, GFOD1, GGH, GLB1, GNL3L, GOLT1A, GOT2, GPNMB, GSTT2, H2AZ1, H2AZ2, H4C5, HES2, HIPK2, HLX, HMG20A, HMGB2, HMGCR, HMX2, HSPD1, HTATIP2, IFT46, IL18, IL2RA, INSIG1, INTS10, ISCU, ITGAE, ITGB6, KDELR3, KIAA1143, KIF4A, KLF3, KSR1, L1CAM, LIFR, LIMA1, LIPA, LRRC41, LRRC8D, LSG1, LSM6, LTA4H, LUC7L, LYSMD3, LYZ, MAP6D1, MAZ, MCTP1, MEIS1, METTL5, MID1, MKI67, MKRN2, MPPE1, MSH6, MTMR2, MXD4, MYB, MYCN, MYL4, N4BP2L2, NACAD, NDC1, NEFM, NEK4, NEK6, NFKB2, NKTR, NMU, NRARP, NT5DC2, NTNG1, NTNG2, NUDT5, NUF2, OGT, OPN1LW, OR10A6, OR2T35, OR3A1, PAEP, PARVB, PAWR, PCBP2, PFKFB4, PFN2, PGAP1, PHF21A, PKIB, PLCG2, PLK3, PLS3, PMAIP1, PNPO, PPFIBP1, PRKD1, PRNP, PRPF40A, PSMA4, PSMC3IP, PTPN21, PTPRC, PTPRCAP, PTPRU, RAC1, RANBP9, RBM38, RETREG3, RPL23, RPL28, RPL34, RPLP1, S100A3, SACK1G, SEPHS2, SKP1, SLC25A4, SLC26A6, SLC35A3, SLC44A1, SLC67A1, SLK, SMAD5, SORL1, SRPK1, SS18, STAC2, SYT2, SYTL1, SYTL2, TACC3, TCF15, TCN1, TFPI, TGM2, TIA1, TIMP2, TLR6, TMED10, TMEM50B, TMUB1, TNFAIP3, TNFRSF11A, TNFSF13B, TNPO3, TOMM40L, TOMM70, TOP2A, TRPV2, TSPYL5, TTC7A, TVP23B, UBE2Q1, UCKL1, UFC1, UGT1A9, WDR90, WNT6, ZBBX, ZC3HC1, ZFHX3, ZFP1, ZNF155, ZNF613

Column: ADVS-8-2101458-s013.xlsx-S_Table_8_3_GSE21032-Unnamed_288
Caption: Supporting Table 8.3  Click here for additional data file
Genes (233): ABCE1, ACSL1, ADAMTS1, ADM, AGO2, AKR7A3, ALOX5, ANKRD52, AP1M2, AP3S2, APH1A, APOBEC3B, APPL1, ARF4, ATF3, ATG7, ATL1, ATP1B1, ATRX, AURKB, BLOC1S1, C1orf54, CALML4, CALR, CARHSP1, CCDC28A, CD81, CDC14B, CDKN2B, CDYL, CELA1, CES1, CFAP45, CFAP97, CHCHD3, CITED4, CNTN2, COL11A1, COL11A2, CPNE5, CPT1A, CRB1, CRIM1, CSTF1, CXCL9, CXCR5, CYB5A, CYB5R3, CYP20A1, CYS1, DARS2, DDIT4, DDX17, DEPTOR, DERA, DHX29, DLX2, DMAC1, DPH6, EGFLAM, EIF1, EIF4G1, ELF2, ELOVL2, ETV6, FA2H, FABP3, FBXO9, FCGR2A, FHIP2A, FLT4, GLCCI1, GLMN, GLTP, GMNN, GOLIM4, GOT1L1, GPR137B, GSTT1, GTF2I, HACL1, HAGHL, HDGFL3, HEBP1, HELLS, HLA-DRB1, HSPA9, HSPB8, ICA1L, IDH3A, IGFBP4, IL11RA, IL15RA, INTS1, IRF8, ITGA6, ITGB1BP1, ITPRID2, JPH1, KERA, KLHDC9, KNG1, KRT19, KRT32, LAMP3, LCE3D, LGALS1, LIG1, LMNB2, LMO1, LRIF1, MAD1L1, MCM4, METTL1, MFSD6L, MRPL40, MRPS2, MT1G, MTA1, NAA15, NAA16, NARS1, NBEA, NBL1, NCAM2, NCOA2, NDUFB8, NETO2, NLRC4, NNT, NOAZFP, NR3C1, NTRK3, OASL, OCIAD1, OR1L4, OR3A2, PCBP4, PCM1, PCP4, PDE8B, PHGDH, PHLPP2, PIP4P2, PLA2G4A, PLAUR, PLG, PLK1, POLH, PON2, PPARA, PPAT, PPIH, PPP2R2D, PPP4R3B, PRKACA, PRKCI, PRR13, PRRX1, PRSS35, PSMB3, PSMF1, PSPH, PUS7L, RACGAP1, RAD1, RAD50, RASEF, RBM14, RECQL4, RGR, RHBG, RHOQ, RNMT, RPL29, RPS5, RRP7A, S100A8, SASH1, SCAF8, SELENOI, SGO2, SH3YL1, SIDT2, SKP2, SLC1A1, SLC25A33, SLC2A2, SLC35A1, SLC35A5, SLC43A3, SLC46A3, SLCO4A1, SNRK, SNX2, SOS1, SPZ1, SRP68, SRSF1, SRSF3, SS18, STAT1, STXBP6, SYT1, TADA2A, TBCCD1, TCEAL1, TCF25, TCP10L, TFF1, TMEFF1, TMEM179, TMT1A, TNFSF15, TOR1B, TRAF3IP3, TRIM66, TRPV2, TUBD1, UBAC1, UBAP2L, UBE2V2, UCP1, VAT1, VCAM1, WEE1, YWHAZ, ZC2HC1C, ZNF239, ZNF385B, ZNF442, ZNF510, ZSCAN21

Column: ADVS-8-2101458-s013.xlsx-S_Table_8_3_GSE21032-Unnamed_289
Caption: Supporting Table 8.3  Click here for additional data file
Genes (240): ABCF2, ABHD10, ACD, ADD1, ADH5, ADIPOR2, AIFM1, AKAP7, AKAP9, APOLD1, ASCL1, ASS1, ATOH8, ATP5PD, ATP6V0A1, ATXN1, AZIN1, BABAM1, BACE2, BAIAP3, BEGAIN, BEX4, BLK, BLOC1S1, C3orf52, C4orf33, CAP1, CD302, CDK5RAP2, CDKN1B, CDYL2, CENPM, CEP135, CGN, CHST12, CHST7, CLDN10, CMA1, COA5, COL1A2, CPD, CRABP1, CRLF3, CRLS1, CSRNP3, CTBP1, CTSD, CTSS, CYP2S1, DFFA, DHRS9, DHX30, DKC1, DPF1, DPYSL5, DST, E2F3, ECI1, EIF4A3, ENTPD8, EPB41L2, EPB41L3, EPHB3, ERGIC2, EVI2B, FCAR, FGF13, FGG, FNBP4, FOXE1, FRMD6, FUNDC1, GABRR2, GAL3ST1, GAREM1, GART, GCA, GINS1, GINS4, GLRX5, GPC1, GPRASP3, GSR, HAT1, HDHD3, HLA-DQA1, HLA-DRA, HNRNPA3, HPDL, HSPA5, HSPA8, IFITM1, IGF2BP1, IL21R, INPP5A, IQGAP2, ITGA10, KCNB2, KCNC4, KCNH6, KHK, KLF10, KLHL2, KLHL6, LITAF, LPCAT1, LRRC27, LRRC28, MAPK14, MASP1, MCM10, MCM7, MMP13, MMP9, MOB3B, MPZL1, MRPL34, MRPS31, MSI2, MST1R, MTHFD2L, MYOT, MZB1, NAT1, NBEAL2, NEK8, NISCH, NOL12, NOP56, NR1D2, NUP37, OR10A5, OR8U8, ORC6, OSBPL8, OSBPL9, PACSIN2, PCOLCE, PDCD2, PDE4B, PDGFRA, PDS5B, PEMT, PKP4, PLEK, PLXNB2, POLQ, PRDM1, PRICKLE2, PRKACB, PRPF40A, PSMC6, PSMD11, PTPN13, PTTG1, PUM1, RAD51C, RBMS2, RCSD1, RHO, RMND5B, RNASE1, RNF170, RNPEP, RPL31, RPLP0, RPP40, RPS15A, RPUSD1, S100A9, SDC1, SEC61A2, SELENOM, SERPINA3, SF1, SGK3, SHTN1, SLC17A5, SLC1A2, SLC22A14, SLC22A5, SLC23A1, SLC2A4, SLC35G2, SLC60A1, SLC7A7, SLCO4A1, SLF1, SMAP2, SMARCD3, SMC1A, SMCHD1, SNCA, SOD3, SORCS3, SPINT1, SPR, SRM, SRPK2, STAT5A, STBD1, STK17B, STMN1, STX12, SUZ12, TAF11, TASOR2, TCF7L2, TCN2, TENT5C, TIPARP, TM7SF3, TMC8, TMEM245, TMEM259, TMEM80, TOR3A, TPR, TRAPPC1, TSPAN4, TTC9, TUBB2B, TUBB3, UBA6, UBE2D1, UBE2K, UBE2W, UBE4B, UHRF1, USP7, VAV3, WARS1, WBP2, WEE1, WWC1, ZACN, ZNF24, ZNF317, ZNF556, ZNF564

Column: ADVS-8-2101458-s013.xlsx-S_Table_8_3_GSE21032-Unnamed_290
Caption: Supporting Table 8.3  Click here for additional data file
Genes (229): ACLY, ACTN4, ACVR1, ADAM12, ADGRL2, AKAP9, AKR1B1, ALPG, AMFR, APLNR, APOD, AQP6, ARF6, ARL2BP, ATIC, AZI2, BPIFA3, BUB1, C17orf75, C4BPB, CAD, CADM1, CAMSAP1, CCNA2, CCNI, CCR7, CDX2, CENPE, CH25H, CHD7, CHL1, CHST2, CLDN9, CLEC4E, CLTB, CNR1, COL26A1, COL6A2, COMP, COX4I1, CR1, CRB1, CROT, CXCL1, CXCL8, CXCR4, CYB5D2, DAZAP1, DCAF11, DEPDC5, DESI1, DNM1, DPP10, DSCC1, DUSP4, DUSP6, DYRK2, E2F3, ECM2, EDRF1, ELAVL2, EXOSC1, FAIM2, FASN, FAT2, FCHO2, FCN2, FEN1, FGF7, FMNL2, FNIP2, FZD2, GAMT, GAR1, GH2, GHR, GLYAT, GPX4, GTF2H1, HIP1, HMGN5, HOXB4, HPR, HSPB8, HSPD1, ID2, IGFBP2, IGFBP6, IL11RA, IL17RD, ITGAV, ITPK1, JAK2, KHDRBS3, KIF23, KLF7, KRABD4, KRT4, LBH, LEPR, LNP1, LNX1, LRRC8D, LSM5, LY6H, MAFB, MAOA, MAPK1, MCM2, MCM8, MEF2A, MESP1, METTL9, MEX3D, MLLT3, MPG, MPZL2, MRPL3, MTERF3, MUC8, MYB, MYBL2, MYBPC1, MYL4, MYLK, MYO6, NDUFS8, NFAT5, NIBAN1, NKAPD1, NLRC4, NOL10, NOP10, NOP56, NT5C3A, NUP88, NUTM1, OMA1, OR2AG1, OR8U9, PALS1, PARP1, PARP12, PBX1, PCDH9, PEA15, PEX11B, PIM3, PIR, PLAAT3, POGLUT3, POLDIP3, PPIC, PPIL2, PPM1L, PPP3CB, PRDM14, PRKACG, PRKDC, PROC, PRPF31, PSD3, PSMB10, PSMD6, PTPN7, PXDN, RAB34, RAB38, RAB6A, RANBP1, RAPH1, RASGRP1, RASL10B, RLN2, ROR1, RPL15, RPL28, RPL32, RRM1, S100B, SENP2, SERPINF2, SH3RF3, SHB, SIPA1L2, SIVA1, SKA2, SLC1A3, SLC22A2, SLC25A19, SLC3A2, SLC6A3, SLIT1, SMAD1, SMC6, SMIM11, SNF8, SNTA1, SNX29, SOAT2, SOCS2, SPTBN5, SRC, SRGN, STAU2, STEEP1, STX11, SUPT5H, SYNE1, TAPBP, TCF4, TKFC, TMEM43, TMEM97, TRIAP1, TSC22D2, TSPAN3, TUBB2A, UCHL5, UQCRC1, USP6, VPS29, VPS33B, VPS72, WWP1, YPEL2, ZNF146, ZNF160, ZNF606

Column: ADVS-8-2101458-s013.xlsx-S_Table_8_3_GSE21032-Unnamed_291
Caption: Supporting Table 8.3  Click here for additional data file
Genes (233): AASS, ADAM17, ADGRG5, AHDC1, ALAS1, ALDH1A3, ALDOB, AMOTL2, ANP32E, APEX2, APOBR, ATG16L2, BCAT1, BEX4, BNIP3, C9orf153, C9orf85, CADPS, CALM1, CAPG, CASTOR2, CAVIN3, CBFB, CCL19, CCPG1, CD14, CD3D, CD53, CD55, CD82, CDK2AP1, CEP55, CEP83, CFAP69, CHAT, CHD4, CIRSR, CLEC4M, CNIH2, COL16A1, COMMD8, COX5A, CPQ, CTCFL, CUL1, CXCL8, CYB5A, CYB5R5, CYBA, CYCS, DDX11, DDX5, DECR1, DEGS2, DENR, DEPDC1, DEPP1, DHODH, DLGAP5, DNAJC1, DST, DYNC2I1, EFCAB11, EIF4G1, ELF1, EMP2, ENAH, EWSR1, EXPH5, FASTKD1, FBXO21, FBXW12, FDXR, FKBP11, GDF15, GDF5, GEM, GFPT2, GIMAP1, GLIPR1, GNA13, GPD2, GPR176, GPR68, GREB1, GTF2A1, GTF2E1, H1-0, H2BC15, H3-3A, H3-3B, HMGCS1, HNRNPA1, HR, HS3ST3B1, HSPA5, ICOS, IL1B, IL7R, INHBA, INKA2, INPP5F, IRAK1, ITIH5, KDM1A, KDM6B, KIF2A, KIF6, KLF6, LAMA5, LAMC1, LARS2, LHCGR, LPCAT1, LRRC39, LRRC8C, MAGEF1, MAPK8, MCHR1, MMP9, MRFAP1L1, MRPS31, NAMPT, NAV3, NBL1, NCKIPSD, NCR1, NOTUM, NPTX1, NSD2, NVL, OPN1SW, OPN3, OR6K6, OR9G9, PANK3, PBX1, PCM1, PDE4DIP, PDIA4, PDX1, PERP, PFN1, PGAP2, PIGM, PLRG1, PLXNB2, POLR2L, PPARA, PPARG, PPME1, PPP1R14B, PPP1R1C, PPP2R5B, PRDX6, PSMA1, PSMA3, PSMC6, PTGER2, RAB17, RANGAP1, RAPGEF6, RBBP6, REPS2, RFTN1, RIT1, RMND1, RNF168, RNF25, RPL34, RRM1, RRP7A, S100G, SCARF2, SCN8A, SDC4, SDF4, SEC14L2, SELL, SERPINB6, SETX, SF3A2, SH3BGRL2, SINHCAF, SLC24A1, SLC44A1, SLC45A3, SLC4A3, SLC6A8, SLIT3, SMG7, SNAI2, SNX3, SPACA9, SRSF3, SSBP2, STK32B, SUV39H1, SUV39H2, TAF15, TAGLN2, TAL1, TBC1D22A, TBX19, TCEAL9, TESPA1, TFAP2A, TFRC, TMEM41B, TMEM45B, TMEM86B, TNFAIP3, TPX2, TREM1, TRIO, TRMT1, TSPAN31, TSPAN8, TSPYL5, TTLL9, TUBB4B, TYMS, UBE2N, UCP3, UGT2A3, UPP1, VWA2, XRCC2, YWHAQ, ZBTB20, ZC3H8, ZFP2, ZFP36

Column: ADVS-8-2101458-s013.xlsx-S_Table_8_3_GSE21032-Unnamed_292
Caption: Supporting Table 8.3  Click here for additional data file
Genes (234): ABL1, ACBD6, ACLY, ADI1, AGTRAP, AKAP7, ALAS1, ALDH2, AMFR, APOA4, ARL4C, ASPA, ASPM, ASXL2, ATG3, ATP2C1, ATP5MC1, AURKA, B3GALNT1, BACH1, BDKRB1, BOD1L1, CACNG4, CACUL1, CADPS, CBFB, CCNA2, CCNC, CD300LF, CD52, CDCA4, CEP83, CFAP69, CFLAR, CHD6, CIDEB, CLEC4A, CLK3, CMPK2, COA3, COL2A1, COLGALT1, COPB1, CORO1C, CR1L, CRIM1, CSTF3, CUX2, DBT, DDX42, DET1, DHODH, DLGAP4, EGFR, EHD3, ENTPD4, ENTR1, EPAS1, EPRS1, ERBB3, EVI2A, F12, F3, FADS2, FAM156A, FANCA, FOXP4, FUBP1, FZD6, GALK1, GINS2, GLA, GMNN, GNG2, GNPAT, GNPTG, GPR180, GPSM2, GREB1L, GREM2, GSN, H4C11, HADHB, HLA-E, HMOX1, HNRNPU, ICOS, IFI27, IFT25, IL17RA, INTS6, ITGA9, ITIH3, ITPKB, ITPRIP, JAK2, JPH1, KCNMB2, KCTD12, KDF1, KDSR, KIF2B, KIRREL2, KLC1, KLF5, KLHDC2, LBR, LHX2, LOXL2, LPAR1, LPXN, LRRC17, LSG1, LY75, MAFB, MAP4, MAP4K4, MAP7D2, MBD5, MED1, MED6, MIB1, MID2, MOSPD1, MPZL2, MRPL24, MRPL39, MRPS27, MXI1, NDUFA13, NEU1, NGRN, NIBAN2, NR1D2, NUMA1, OAZ2, OR2S2, OR6N1, PATZ1, PAX5, PDZRN4, PENK, PGBD1, PGK1, PHYHD1, PID1, PIK3CD, PLEKHF2, PLEKHH1, PLPP3, PMVK, PNPO, POPDC2, PPARG, PPBP, PPIP5K2, PPP1R13L, PPP1R2, PPWD1, PRKCB, PRPH, PSMA5, PSMB9, PTGS1, PTPN12, PTPRB, PUM1, PUM3, PYY, RABGAP1L, RACK1, RALGPS2, RARG, RBM8A, RBMX2, RGS20, RHOU, RILP, ROBO1, RPL10, RPL35A, RPLP2, RPS19, RRP1B, RSPH1, S100P, SCN11A, SDHB, SET, SHCBP1, SIPA1L1, SKA3, SKOR1, SKP2, SLC12A2, SLC1A4, SLC22A3, SLC4A1, SLC7A7, SLTM, SMAP2, SMARCD3, SNRK, SOCS1, SPARC, SPATS2L, SQLE, STK25, TAAR8, TANGO2, THBS1, THUMPD2, TJP3, TMEM144, TMEM63A, TMPO, TNN, TOR1A, TRMT10A, TTC3, TUFT1, UBE2G1, UBE2I, UGGT1, UNC93B1, UPF2, VOPP1, ZFP57, ZNF202, ZNF217, ZNF580, ZNF614, ZNF704, ZNF74

Column: ADVS-8-2101458-s013.xlsx-S_Table_8_3_GSE21032-Unnamed_293
Caption: Supporting Table 8.3  Click here for additional data file
Genes (223): A1CF, ABHD5, ABLIM1, ADH1B, AHNAK, AKTIP, ALDH1A1, ALMS1, ALOX5, ALOX5AP, ANAPC11, ANKRD24, AP3S1, APBB1IP, ARIH1, ATF7IP, ATP2B1, ATP2B2, ATP6V1H, AZIN1, B3GALNT1, B3GNT3, B4GALT1, BBOX1, BCL2L11, BDKRB2, BLTP3B, BNIP2, BTBD17, C1orf115, C5orf22, CACNA1H, CALCRL, CAPRIN1, CBS, CD34, CDC20, CDK7, CENPA, CEP85, CFLAR, CKS2, CLDND1, CNOT7, COL6A2, COPS2, COX8A, CPSF4, CRIM1, CTSA, CTXN1, CXXC4, CYB5A, CYP11B2, DAAM1, DAD1, DEPP1, DHX8, DIPK1C, DLC1, DNAJC16, DTNA, DUSP5, DYNLL1, EEF1A2, EFHC1, EHMT2, EIF2S3, ENPP2, ENPP5, EP300, FAN1, FCRL2, FDFT1, FGD6, FNBP1, FOXC1, GAA, GCH1, GEMIN4, GIP, GJA1, GLDC, GSK3B, GTF3C3, H2AC20, HAUS5, HDLBP, HGSNAT, HIP1, HMGB2, HOXA5, HYAL2, HYOU1, IARS2, ICE1, IER2, IFI6, IFITM3, IFNGR1, ITPRID2, JAZF1, KLF3, LCN2, LDHB, LEF1, LSM14A, LTA, MAK16, MAP3K7CL, MARCKS, MARCKSL1, MCCC2, MCOLN2, MISP, MKI67, MNX1, MPHOSPH10, MRPL42, NAALAD2, NAB1, NALF1, NEK2, NFIC, NME7, NMU, NR2C2, NR2C2AP, NR4A3, NXPE3, OBSL1, OFD1, OPTN, OR10C1, PAG1, PARP8, PARVA, PDHB, PDIA3, PGM2L1, PHF6, PILRB, PIP4K2A, PIPOX, PKP2, PLCB3, PLIN2, PLPP3, PLXNA2, POLR2E, POLRMT, POU4F1, PPM1A, PPP4R2, PRPF31, PRPF8, PRR16, PRXL2B, PTBP3, PTGIR, PTPRM, QRFPR, RAP1B, RAP1GAP2, RASA2, RERE, RGS1, RIF1, RPL37, RRS1, RSAD2, RUNX1T1, S100A6, S100Z, SAP30L, SCIN, SDC4, SERINC3, SERP2, SFR1, SGTA, SHCBP1, SKP2, SLC1A5, SLC25A24, SLC35A1, SLC35F2, SMG7, SMOX, SNRNP70, SNRPD3, SRFBP1, SRGN, SUPT7L, SUZ12, SYTL2, TECR, TEKT1, TFAP2D, THBD, TM9SF4, TMED1, TMEM126A, TMEM144, TMEM43, TMEM62, TOGARAM1, TRIM29, TRIP6, TSEN15, TSPAN5, TUBB2A, TUBB4B, TWF1, UBAC1, UNC80, VCAN, VSX1, WDR77, ZCCHC24, ZFAND5, ZFPM2, ZNF444

Column: ADVS-8-2101458-s013.xlsx-S_Table_8_3_GSE21032-Unnamed_294
Caption: Supporting Table 8.3  Click here for additional data file
Genes (222): ABCG2, ACKR3, ACSF2, AHSA1, ALAS1, ALDH2, ANK2, AOC3, AP1S3, ARF4, ARHGAP1, ARHGAP44, ARHGDIB, ARHGEF4, ASS1, ATP5IF1, ATP8B4, BAD, BCAP31, BCO2, CA7, CALCOCO2, CASP9, CD48, CD55, CD9, CDC6, CDKN1A, CEP83, CRAT, CTPS1, CTRB2, CTSK, CUL9, CXCL1, CXCL8, DAG1, DCK, DLX2, DNAJC12, DNAJC15, DOCK4, DPYSL2, DST, EBPL, EIF2S1, EIF5, ENO1, ENPEP, EPAS1, EPHB1, EPPIN, ERBB4, EXOSC5, EXT1, FAM162A, FBXO7, FIGN, FN1, FNBP1L, FRG1, GATA3, GCNT2, GNS, GPNMB, GRIK3, GSAP, GXYLT1, HCN4, HDAC2, HNRNPUL1, HOXB1, HPGD, HPS3, IDO2, IFITM3, IGF1R, IGFBP1, IPCEF1, IRAK4, ITGA4, ITPKB, JCHAIN, KCNE1, KIF3B, KLF7, KLK11, LAMA4, LATS2, LRFN4, LRRC8C, LSG1, MAGEA4, MAMLD1, MAP1LC3B, MAP3K1, MAST2, MBOAT2, MCM2, MED18, MEST, METTL16, METTL2B, MIOS, MLF1, MSANTD3, MYB, NAP1L2, NID1, NKX6-1, NLRX1, NME4, NOD2, NOL8, NPR3, NRAP, NSMCE1, NXT1, OCIAD2, OGN, OR14J1, OTUD4, PARD6G, PARVB, PBLD, PCNA, PDCD6IP, PDE7A, PDE7B, PFKP, PHACTR2, PIAS1, PIP5K1A, PLAUR, PLCB4, PLEKHH1, POLD1, PPBP, PPFIBP1, PRC1, PRDX4, PRKCQ, PROK1, PRRC2C, PSEN1, PTCRA, PTEN, PTPRE, RAI14, RAPGEF5, RAPH1, RARRES1, RASSF4, RBFOX2, RETREG3, RHBG, RHEB, RHOBTB3, ROBO4, RPL37A, RPS18, RPS6KA1, SAA1, SCAF11, SCP2, SCUBE1, SELENBP1, SERINC1, SHCBP1, SLC1A6, SLC39A14, SLCO3A1, SMPD1, SORL1, SOS1, SOX4, SPAG1, SPART, SPINK2, SPN, SRRT, SSR3, STAP2, STC2, STOX2, STX7, SURF2, SV2A, TFAP2B, TFCP2, TGDS, TIMP1, TK2, TM6SF1, TM9SF2, TMEFF1, TMEM14A, TNFSF9, TPRA1, TRIM24, TRPM4, TSC1, TSPAN12, TUBGCP6, TXNIP, UBE2F, USP19, VCX2, VPS13A, VPS13C, VPS41, VRK1, WASHC5, WDHD1, WDR37, WRAP73, YJU2B, ZNF430, ZNF532, ZNF750, ZNF92, ZWINT

Column: ADVS-8-2101458-s013.xlsx-S_Table_8_3_GSE21032-Unnamed_295
Caption: Supporting Table 8.3  Click here for additional data file
Genes (230): ABCC4, ACBD5, ACOD1, AHNAK, ANKRD17, ANKRD27, AQP4, ARHGAP18, ARHGAP29, ARMCX6, BCL2, BET1, BHLHE40, BRCA1, CAD, CASP3, CASP9, CAVIN1, CCL3, CDC14A, CDCA2, CEACAM21, CEP170, CES2, CGAS, CHRNA6, CIAO1, CKMT1B, CMAS, COL5A1, CRP, CTNNA1, DDX10, DDX19A, DEF6, DLGAP5, DLX1, DNAJC28, DNMBP, DOCK10, DRC10, DYNC2H1, DYNLT1, E2F2, EBP, EFHC1, EFHD2, EHF, ELOVL2, EMP1, ENDOD1, EPB41L3, ERAP1, FAM149A, FANCG, FERMT3, FGF18, FLAD1, FRAT2, FSCN2, FTO, FXN, GALNT2, GBP1, GCLC, GLRX, GNB2, GNRHR, GPM6B, GRM7, GSK3B, H3-3A, HBA1, HERC1, HEXIM1, HMGB3, HNRNPA0, HOXB3, HS3ST3A1, HSD17B8, HTATIP2, ID1, IDH3A, IFIH1, IFNGR1, IGFBP3, IL12A, ILF3, IRAG2, ITGA4, ITGB5, KCNK3, KLF4, KPNA1, KRT14, LAPTM5, LHFPL6, LIMS1, LRP11, LRRK1, LSM7, MAN2A1, MAP2, MAP4K4, MARCKS, MCHR2, MELK, MIER3, MORN2, MRPL1, MRPL49, MSC, MTERF2, MTMR12, MYO1E, NABP2, NBAS, NCOA4, NDUFC1, NFATC3, NFIB, NOLC1, NREP, NTF3, OR4A16, OR4F29, OSBPL6, PARP4, PAX8, PDE4B, PDIA3, PER1, PER2, PHACTR4, PHF7, PIGO, PLCB2, PLEKHA1, PMAIP1, PMPCA, POLR2H, PPIA, PPP2R2C, PRKG1, PSD2, PSEN2, PSMB2, PSMB6, PSMB8, PTPRA, PTPRF, PURB, PUS1, QPCT, RAB11FIP3, RABGGTB, RAP1GAP2, RBP4, RNF11, RNF13, RNLS, RPL35A, RPL38, RPS6KB2, RRAGC, SCHIP1, SCT, SCUBE2, SDCCAG8, SDHA, SENP2, SETD9, SGMS1, SH3BP1, SHANK2, SHOC2, SLC10A1, SLC12A9, SLC1A7, SLC35B3, SLC5A3, SLC7A8, SLIT3, SOS2, SPHK2, SPRED2, SRR, SRSF1, ST3GAL6, STAM, STEAP3, STON1, SYPL1, SYT12, TANC1, TFDP1, TFPI, TG, TGFB1, TLE4, TM6SF1, TMEM132A, TMEM171, TNFRSF12A, TNKS2, TPST2, TRIM56, TTC17, TTR, TUBB, TUBB4B, UMOD, USP1, UXS1, VEGFA, WDFY2, WDFY3, WWOX, XPO1, XPO5, ZDHHC3, ZEB2, ZFP69, ZGRF1, ZKSCAN3, ZMAT3, ZNF165, ZNF429, ZNF432, ZNF623

Column: ADVS-8-2101458-s013.xlsx-S_Table_8_3_GSE21032-Unnamed_296
Caption: Supporting Table 8.3  Click here for additional data file
Genes (225): AASS, ABCG1, ABHD12, ACAA1, ACADSB, ACSL1, ACTG1, ADAMTS8, AK4, ALDH3A2, ALS2CL, ALX3, ANOS1, ANXA1, ANXA4, ARFIP1, ARHGEF12, ARHGEF2, ARHGEF40, AURKA, B3GNT5, BCS1L, BDH2, C11orf58, C1orf21, CCDC28A, CCR6, CD38, CD8A, CDK5R1, CDKN2A, CENPM, CHD9, CHST10, CHST14, CKAP2L, CLDN3, CLEC12A, CLMP, CLP1, CLTC, CNOT8, CNOT9, COMT, CPQ, CTR9, CXCL6, CYCS, DARS2, DAZ2, DCLRE1B, DCTN5, DDX3X, DHRS3, DLC1, DLK1, DNAAF3, DOCK9, DPP7, DUSP10, DUSP28, DYRK2, E2F7, EEIG1, EIF1, EIF2AK2, ELMO2, EOMES, FAH, FANCL, FASTKD4, FBN2, FBXO9, FGB, FOXD1, FUNDC1, FYCO1, GALK2, GATA6, GBP7, GLMN, GLO1, GNB1, GRIN2B, GSTO2, GUCY1B1, H2AZ1, H2BC5, IDI1, IER5, IL15, IMMP1L, IQGAP2, ITGB7, KCNIP4, KCNN3, KIF22, KISS1R, KLF5, KLHL9, KRI1, L2HGDH, LASP1, LAT2, LCLAT1, LNP1, LOXL1, LPCAT2, LPXN, LSM12, LSM5, LTB4R, MAGED1, MAP2K5, MCF2L, MCM10, MCM2, MDC1, MECOM, MED6, MELK, MGMT, MINPP1, MMP10, MPDZ, MTHFD1, MTMR3, NANS, NAV1, NBPF11, NDUFS8, NEK1, NOC2L, NOS1AP, NT5DC1, OAS1, OPN3, OR2G3, PACRG, PAPPA2, PDGFC, PGLYRP2, PGM3, PLIN2, PMCH, PPFIBP1, PPP2CA, PPP2R5E, PRDX1, PREPL, PRKRIP1, PRP4K, PTEN, PTPN1, PTPN2, RASL11B, RASSF6, RBM38, RBPMS, RERG, RHOBTB2, RHOD, RHOF, RNASE3, RNF146, ROBO3, RPS6KA5, RUVBL2, SCML2, SCTR, SCUBE3, SEPHS2, SERP1, SF3B1, SIX5, SLC25A36, SLC2A1, SLC38A1, SLC43A3, SMC2, SMPD3, SNX11, SOD2, SPINT1, SPP2, SPTA1, SPTLC2, SSNA1, ST13, STAM, STARD10, STARD4, STK10, STMN2, STXBP5L, TAGLN2, TBC1D25, TBC1D9B, TBXA2R, TGFBI, THOC1, TIGAR, TMTC3, TRAF3IP2, TRAF3IP3, TRIM22, TRMT6, TSPAN14, TTC39B, TTC9, UBAP2L, UBE2H, UFD1, UGDH, USP39, USP7, VDAC3, YWHAZ, ZDHHC12, ZIC2, ZNF133, ZNF436, ZNF576, ZNF593, ZNF630

Column: ADVS-8-2101458-s013.xlsx-S_Table_8_3_GSE21032-Unnamed_297
Caption: Supporting Table 8.3  Click here for additional data file
Genes (226): ABO, ADCY7, AHNAK, AKAP1, AKAP10, ALDOB, ALYREF, ANKRD55, ARID1A, ARPC1B, ASF1B, ASH1L, ATF5, ATP6V1C1, AVEN, BCKDK, BCL2L15, BDKRB2, BIN1, BIRC5, BPHL, BRICD5, BTBD2, BUB1, CA2, CAD, CBR1, CCDC107, CCDC146, CCL19, CCL2, CCNYL1, CD47, CD79A, CDCA8, CDKN1B, CEBPG, CEBPZ, CENPU, CHAF1A, CHKB, CLDN3, CLPTM1, CNTRL, COL12A1, COL5A1, COL9A3, CPQ, CRTAM, CRYZ, CST6, DACH1, DBN1, DCTPP1, DCUN1D4, DEK, DHRS3, DNM1, DPP6, DUT, DYNLL1, DYRK3, EBF1, EBNA1BP2, EEF1AKMT1, EIF3M, ELAVL3, EOLA2, EPHX1, EPN1, ERCC6L2, ERMP1, FAM229B, FAT1, FHL1, FOXO1, GAP43, GHDC, GPR137B, GPR65, GTSE1, H4C3, HECTD1, HELZ2, HEPACAM2, HHIP, HLA-E, HS3ST2, HYCC1, IER5, IFT57, IL18, ILF3, ILKAP, INSIG2, IREB2, ITGA2, ITPKB, JAZF1, KIF11, KIF14, KIF3A, KMT5A, KRT17, LACTB, LCP1, LDLRAD4, LMNB1, LMO3, LSS, LST1, LYVE1, MAN2A2, MAP3K11, MAST2, MFAP2, MICU1, MPHOSPH6, MRPL28, MTMR14, MTO1, MTTP, MUC4, MYB, NACA, NAP1L1, NEK7, NOP2, NSD3, NUBP1, OR1A2, OR1M1, P2RX4, P4HA2, PARD6B, PCNA, PCNT, PDIA3, PDPK1, PGCKA1, PLAG1, PLCXD1, PLD1, PLEKHB1, POLR2F, POSTN, POU6F2, PPFIA1, PPIA, PPP1CA, PPP1R1B, PPP2CB, PPP2R5C, PPTC7, PRKD2, PRL, PRRX1, PSMG2, PTPRE, PTPRO, PUM2, RAB37, RALBP1, RALGPS2, RAP1GAP2, RELN, RFC1, RHOBTB3, RPA3, RPGR, RPL39, RUVBL1, S100A10, S100A11, SAMD8, SEC22B, SENP3, SEPTIN4, SERPINB8, SFRP1, SGK3, SHANK3, SLC2A2, SLC39A7, SLC4A7, SLC7A5, SLFN12, SMARCD1, SNX8, SOCS6, SPIN3, SPTAN1, SRPK2, SRRM4, ST3GAL5, STAC, STMN1, SYCP1, SYNGR1, SYT2, TAS2R45, TGIF2, TIMP3, TLN2, TMEM14C, TMEM41A, TMOD3, TNFAIP2, TOB1, TP63, TRPC4, TSGA13, TSPYL2, TTC39A, TXNIP, VDR, VEGFA, VLDLR, VTI1B, VWF, YTHDC2, ZBTB25, ZBTB47, ZBTB49, ZNF492, ZNF611

Column: ADVS-8-2101458-s013.xlsx-S_Table_8_3_GSE21032-Unnamed_298
Caption: Supporting Table 8.3  Click here for additional data file
Genes (222): ACSL3, ADGRL1, ADM, AGTR2, AKR1C2, ARHGEF2, ARL14, ARPC3, ASPSCR1, ATF7IP, ATP13A3, B4GALNT3, BAX, BID, BRCA1, BTG3, BUB1, BZW2, C3orf70, C6orf120, C6orf58, CALM1, CASK, CAST, CCDC28B, CCDC69, CCL3, CCNB1, CCND3, CCNE2, CCR1, CD22, CDC23, CDC6, CDC7, CDK8, CDKN1A, CDKN2C, CDON, CLK3, COL16A1, CORO1A, COX5B, CPSF4, CSMD1, CSRP2, CTBS, CTSB, CXCL9, CYTIP, DCAF6, DCTPP1, DDIT4, DDX6, DNAH8, DPCD, DPYSL3, DYNC1I1, EBPL, EDIL3, EFHD1, EIF4EBP2, ESPL1, FAABTP, FANCI, FEZ1, FGD4, FMO2, FOXK2, FSD1, GALR3, GALT, GAR1, GBP2, GCC1, GFM2, GJA3, GRTP1, GSTK1, H4C3, H4C9, HCN1, HIGD1A, ICE1, ITPKB, KATNA1, KHK, KIF9, KITLG, KLHL5, KRT18, LCP1, LGMN, LITAF, LMNB1, LMNB2, LMX1A, LPL, LRIG1, LYRM9, MACIR, MAP3K3, MAP4K5, MAST4, MCUB, MED25, MEIS3, MGAT2, MMP14, MMP16, MOB3A, MOCS3, MRPS30, MSN, MYCL, MYEF2, NACA, NAV1, NCAPH2, NCF2, NCOA1, NDUFA13, NDUFS2, NMT1, NPY5R, NUCB1, NUDT1, OGG1, OR5H6, OR7G1, PAN2, PARD6B, PAWR, PBLD, PDE4C, PDE4DIP, PGAP6, PHF20, PIK3CD, PKM, PKP2, PKP3, PLA2R1, PLOD2, PM20D2, PMAIP1, PNISR, POFUT2, POU4F1, PPFIBP2, PPP1CB, PPP1R3C, PPP2R1A, PPP2R5C, PPP6R2, PRB1, PRCP, PRELID1, PRMT1, PSAT1, RAB1A, RBPJ, RFX3, RGS4, RHBDF2, RIC1, RIMS3, RPAP2, RPL23, RPL41, RRP9, RYR1, S100A11, SCAND3, SCCPDH, SERPING1, SESN3, SFRP2, SIK3, SLC13A1, SLC22A23, SLC25A4, SLC25A44, SLC2A3, SLC35F5, SLIT2, SLPI, SMAD5, SNRNP35, SNTB2, SNX10, SOX4, SPTB, SQOR, SSH1, SSX2IP, ST3GAL1, STARD10, STOX2, SUN2, TDRD7, TLR2, TMEM250, TPBG, TPD52L2, TPM3, TRAFD1, TSC22D3, TTC39A, TUFT1, TXLNA, UBA3, UBE2G2, UBE2R2, VIM, WNT5A, XPO1, XPOT, YPEL1, ZFP36L2, ZIC2, ZMYM3

Column: ADVS-8-2101458-s013.xlsx-S_Table_8_3_GSE21032-Unnamed_299
Caption: Supporting Table 8.3  Click here for additional data file
Genes (216): ACTC1, ADAM11, ADH5, AKAP9, ALDH3B2, ANKRD1, APOC1, APOE, ARFIP1, ASH1L, ATP1B1, ATP6V0B, ATP6V0D1, ATP9B, B2M, BACC1, BCL9L, BIRC3, BIRC5, BNIP3L, BORCS7, BUB1B, BYSL, C1orf50, CCL3L1, CCN2, CCR5, CCT2, CD27, CDC16, CDCA3, CES1, CETN3, CHD2, CISH, CKLF, CKS2, CLEC11A, CNOT9, CRLF3, CTPS1, DDA1, DLX2, DMD, DNPH1, DOCK10, DSCAML1, E2F7, ECT2, EGF, EHD4, ELOVL5, EPN3, ERBB2, EXOC6B, F8, FAM117A, FAM89A, FASTKD2, FEZ1, FHL1, FMNL2, FMR1, GM2A, GPC1, GRK5, GSTT1, GTPBP6, H1-2, H2AZ2, H2BC21, HACL2, HLCS, HMGN5, HNRNPA3, HPRT1, HS3ST3B1, HSD17B11, HSPA8, HSPD1, HTT, IDO1, IGF2BP2, IL17C, INCENP, ING3, IRF2BPL, ITGB2, KAT2B, KDM4B, KDM7A, KLRC2, KPNB1, LCK, LDHA, LDLRAD4, LIPE, LMNA, MAFK, MAP2K4, MAX, MBD4, MCM6, MCTP2, MDK, METTL15, MPC2, MRPL23, MRPS12, MSMO1, MUC12, MYO10, MYO1C, MZT2A, NAPSA, NCOA3, NDC80, NDRG4, NDUFA5, NHLRC2, NME1, NOL7, NPFF, NPRL2, NRGN, NSFL1C, NUDT21, OR2A25, OR5H2, OTUB2, OTUD4, PBX3, PEPD, PER3, PHLDB1, PI3, PIK3CB, PKN2, PLEC, PLEKHA7, PPARA, PPIF, PPP1CC, PPP2R1B, PRDX6, PSMD4, PSME3, PTPRT, RAC2, RBMS1, ROGDI, RPL36A, RPRM, RPS23, RPS6KA3, RRP1, SEMA3E, SEMA4D, SERPINB2, SESN1, SFRP4, SFXN3, SHISAL2A, SIGMAR1, SIN3B, SIRT2, SKP2, SLC25A5, SLC2A4, SLC31A1, SLC39A14, SMC2, SMCHD1, SNN, SOX13, SPAG16, SPATA20, SPINK2, SPTBN1, SRCAP, SRSF4, ST6GALNAC2, STRA8, STXBP5L, SUB1, SUMO1, SVOP, SYTL2, TCL1A, TFAM, TFAP2C, TFRC, TGFBR2, TK1, TKT, TM2D1, TMBIM1, TMC6, TMEM9B, TOP2A, TRAF3, TRMT6, TRUB1, TSC22D3, TSEN34, TUT4, TYROBP, USP51, VSIG10, WBP2, WRAP73, XRCC1, ZBTB10, ZDHHC5, ZFAND3, ZMPSTE24
